Paper: PMC3073610
Gene lists read by software from the paper's tables and supplementary files (Rummagene). Names were converted to human gene symbols, whatever the organism studied; row order is not kept.

Column: v1.xml-Table_1-Prior_name
Genes (8): SLCO1B3, SLCO4A1, SLCO5A1, SLCO4C1, SLCO2B1, SLCO3A1, SLCO1C1, SLCO6A1

Column: v1.xml-Table_1-Gene; v1.xml-Table_1-Protein
Genes (11): SLCO1C1, SLCO2A1, SLCO1B1, SLCO4A1, SLCO6A1, SLCO1A2, SLCO5A1, SLCO2B1, SLCO3A1, SLCO1B3, SLCO4C1
